Paper: PMC9998948
Source: Rummagene, which extracts columns of genes from supplementary tables. Genes are given as human symbols even where the study used another organism, and not in the table's order.

Column: Table2.xlsx-52_genes-Unnamed_2
Caption: Click here for additional data file
Genes (46): ADAR, AGO1, AGO2, AGO3, AGO4, ASZ1, BTBD18, CBX5, CHD3, CHD4, CSNK2A1, DDX4, DNMT1, EXD1, FKBP6, GATAD2A, GPAT2, MBD3, MTA1, MTA2, NUP155, PIWIL1, PIWIL2, PIWIL4, PLD6, PUM1, PUM2, RBBP4, RBBP7, SALL1, SETDB1, SNIP1, SPOUT1, TARBP2, TDRD1, TDRD12, TDRD15, TDRD5, TDRD6, TDRD7, TDRD9, TDRKH, TRIM28, TRIM71, ZBTB7A, ZC3H7B
